Paper: PMC12795970
Gene lists read by software from the paper's tables and supplementary files (Rummagene). Names were converted to human gene symbols, whatever the organism studied; row order is not kept.

Column: 12015_2025_Article_11016.nxml-Table_4-Genetics
Genes (7): NCOA4, HDAC3, GADD45A, GPX4, SLC7A11, ATF3, ATF4
